Gene lists read by software from the paper's tables and supplementary files (Rummagene). Names were converted to human gene symbols, whatever the organism studied; row order is not kept.

Genes (106): ADNP, AHCTF1, ALDH3A2, ATF7, AUP1, AXIN2, BAG2, BAG5, BAZ1B, BCKDK, BRI3BP, CACTIN, CALU, CCDC47, CCDC59, CETN2, CFAP97, CHAF1A, CYC1, DBR1, DDX52, DEK, DHX36, DNAAF5, DNAJA1, DNAJB1, EDF1, EIF6, FAF2, FANCI, FEN1, FLII, GALNT2, GATA6, GATAD1, GLT8D1, GPALPP1, H1-0, H2AC6, HMGA1, HMGA2, HMGN1, HMGN3, HMGN4, INCENP, KIDINS220, LAMP2, LENG8, MACROH2A2, MIDEAS, MRPL19, MRPL4, MRPL41, MRPL45, MRPS31, MSH2, MTHFD1L, NDC1, NDUFS7, NIFK, NLK, NOL7, NOP16, NUP50, PATJ, PATZ1, PDCD11, PEX14, PEX3, PLRG1, POLR1F, PPHLN1, PPIH, PRR3, PSMC4, PSMD2, PYCR2, RAD23B, RBM42, RFC3, RPL34, RPS20, RPS28, RRP15, RUVBL2, SFXN4, SGF29, SKA2, SKA3, SSB, SSRP1, STAU1, TAOK2, TBL2, THEM6, TM9SF3, TRIM33, TRIR, TUT4, UNC50, VDAC1, WDR43, XRCC6, ZBTB43, ZRANB2, ZSCAN21
Column: 12250_2021_375_MOESM1_ESM.xlsx-Sheet1-Unnamed_4
Caption: Supplementary file 1 (XLSX 26 KB)

Paper: PMC8027715
